Paper: PMC8533506
Source: Rummagene, which extracts columns of genes from supplementary tables. Genes are given as human symbols even where the study used another organism, and not in the table's order.

Column: biomedicines-09-01361.nxml--Interactor
Caption: Protein–protein interactions have been shown to regulate many roles of CK2 (**Table 2**)  Selected examples of CK2 regulation by extrinsic protein–protein interactionsAPCAT2CaMKIICD163CD5CKIP-1FACTFGF-1FGF-2HSP90KIF5CL1CAMLamin AMEKNELFEp21p38βPin1SMAD4SOX2TNFAIP1
Genes (16): APC KIF5C PLEKHO1 FGF2 SSRP1 CD163 SMAD4 NELFE TNFAIP1 TCEAL1 SOX2 MAP2K7 FGF1 L1CAM CD5 AGTR2
